Gene lists read by software from the paper's tables and supplementary files (Rummagene). Names were converted to human gene symbols, whatever the organism studied; row order is not kept.

Genes (1164): ABCA2, ABCA5, ABCA9, ABCC10, ABCF1, ABLIM1, ACAD8, ACADS, ACAP1, ACAP3, ACOT11, ACSL6, ADAMTS20, ADAMTS8, ADARB1, ADCY5, ADCY9, ADGRA2, ADGRB2, ADGRG5, ADGRV1, ADH5, ADM2, ADORA2A, AFDN, AFF1, AGAP3, AGMAT, AGO3, AGTRAP, AHCYL1, AHDC1, AHI1, AHNAK, AHRR, AIMP1, AIMP2, AK2, AKR1D1, AKT1, ALDH1A1, ALDH1A2, ALG14, ALK, ALS2CL, AMFR, AMOTL1, ANK3, ANKDD1A, ANKHD1, ANKRD10, ANKRD13B, ANKRD24, ANKRD26, ANKRD42, ANTXR1, ANXA1, ANXA9, AOPEP, AP1S2, AP2B1, AP3M1, AP5M1, APBA1, APBB1, APC2, APH1A, AR, ARFGEF3, ARHGAP4, ARHGEF11, ARHGEF16, ARHGEF19, ARHGEF4, ARHGEF40, ARHGEF5, ARHGEF7, ARL1, ARL3, ARL5A, ARL8B, ARMC2, ARMCX5, ASAP2, ASAP3, ASH2L, ASPH, ASPM, ASTN1, ATF7IP, ATG12, ATN1, ATOSB, ATP11C, ATP1B3, ATP5IF1, ATP5MC2, ATP5PF, ATP6AP1, ATP6V0A1, ATP6V0A4, ATP7B, ATP8A2, ATP8B3, ATXN1, ATXN10, AURKC, AUTS2, AXL, AZIN2, B3GAT2, B4GALNT4, B9D1, BACE1, BACH2, BAIAP2L2, BAMBI, BARHL1, BBS9, BCAM, BCCIP, BCL11A, BCL2, BCL2L13, BCL6B, BCL7C, BDH2, BET1, BICD1, BID, BLOC1S2, BLOC1S5, BMP1, BMP2K, BNIP3, BNIP3L, BRD1, BRI3BP, BRSK2, BSG, BTBD10, BTBD9, BTF3L4, BUB1, C14orf119, C1D, C1QTNF6, C1R, C1orf115, C21orf58, C5orf24, C6orf136, CA10, CABP7, CACNA1A, CACNA1B, CACNA1H, CACNA2D3, CADPS, CAMTA1, CAPN1, CAPN12, CAPN13, CAPZB, CARD8, CARS2, CAST, CBFA2T2, CBFB, CBLB, CBLC, CBX6, CC2D2A, CCDC191, CCDC88A, CCM2L, CCNI, CCSAP, CCSER2, CD44, CD74, CD83, CD99L2, CDC14B, CDC25B, CDH4, CDH6, CDHR2, CDK5, CDYL, CELF1, CELF3, CELSR3, CENPN, CENPP, CENPS, CEP41, CEP83, CGGBP1, CGN, CHCHD1, CHIC2, CHRNB1, CHST11, CHST8, CHTOP, CIAO1, CIRBP, CLASP2, CLCC1, CLDN5, CLDND2, CLEC4G, CLHC1, CLIP3, CLSPN, CNGA1, CNIH4, CNKSR1, CNN1, COA1, COCH, COL11A2, COL16A1, COL17A1, COL18A1, COL24A1, COL2A1, COL4A2, COL5A1, COL6A2, COL9A2, COPS5, COQ8A, CORO7-PAM16, COX6C, CPNE2, CPNE8, CPNE9, CPXM1, CPZ, CRABP1, CREBBP, CREM, CRIM1, CRYM, CSAD, CSDE1, CSF1, CSF1R, CSMD1, CSMD2, CSNK1G1, CST3, CSTF3, CTNNB1, CTPS2, CTSA, CTSC, CTSL, CTSZ, CTTN, CUBN, CUEDC1, CYCS, CYFIP2, CYP26C1, CYP7B1, CYTH3, DAB1, DACT3, DAP, DAPK2, DBNDD1, DCAF1, DCLK1, DCLRE1C, DDAH2, DDHD1, DDX11, DENND1C, DENND2D, DENND5B, DHCR7, DIAPH2, DIDO1, DIP2C, DIXDC1, DKK3, DLG3, DLL1, DLX4, DMD, DMRTC1B, DNAJC1, DNASE1, DNMBP, DNMT3A, DOCK3, DPEP3, DPP6, DPT, DQX1, DRC7, DRP2, DSCAM, DSG1, DST, DTNA, DUSP23, DYNLT1, EBAG9, ECEL1, ECM2, EDN3, EDNRB, EEF1A1, EFEMP2, EFR3B, EFS, EHD4, EHMT1, EIF2S1, EIF5A, ELAVL1, ELOVL6, ELP5, EMILIN2, EML6, ENAH, ENOX2, ENTPD5, EPB41L1, EPB41L2, EPB41L5, EPC1, EPN3, ERBB2, ERCC1, ERO1B, ESD, ESYT3, ETS1, EVC, EVI5L, EVL, EWSR1, EXOC3L1, EXOC6B, EXOSC3, EXT1, FAAP100, FAAP20, FADS1, FAF1, FAHD1, FAM124A, FAM161B, FAM228A, FAM89B, FARP1, FASTKD1, FASTKD2, FAXC, FBLN1, FBXL17, FBXL2, FBXL5, FBXL7, FBXW7, FCGR3A, FCHO1, FDFT1, FGD6, FGF18, FGF8, FLAD1, FLNB, FMNL1, FMNL2, FNBP1L, FNDC3B, FNDC5, FNTA, FOSL2, FOXJ3, FOXK1, FOXM1, FOXP4, FRA10AC1, FXYD3, FYN, FZD1, FZD2, GABRB2, GAD1, GALNT17, GALNT2, GAP43, GARNL3, GART, GAS1, GATA2, GBX2, GCC2, GFRA1, GGT1, GHDC, GIGYF2, GIT1, GLB1L2, GLI3, GM2A, GNAO1, GNAS, GNB4, GOLIM4, GOSR1, GPI, GPM6B, GPR107, GPR135, GPR161, GREM2, GRHL3, GRINA, GRK3, GRM1, GSN, GSTCD, GSTZ1, GTF2H2C, GTPBP3, GULP1, H3C14, HDAC2, HDGF, HDLBP, HDX, HECA, HELQ, HERC3, HERPUD2, HHIP, HIPK2, HIPK3, HK1, HLA-F, HNRNPA1L2, HNRNPA3, HOXB9, HOXD3, HP1BP3, HS1BP3, HS3ST3A1, HSD17B7, HSPA5, HSPA6, HTATSF1, HTR1B, HTRA1, ICOSLG, IER5L, IGF2, IL17RE, INHBA, INO80B, INPP1, INPP5D, INPP5J, INSM1, INTS6L, INVS, IP6K2, IPO4, IQCK, IQSEC1, IRF9, IRX1, ISCA2, ISG20, ITGA7, ITSN1, JAK2, KANK1, KANK2, KANK4, KANSL3, KAT2B, KAT7, KATNAL2, KAZALD1, KAZN, KBTBD6, KCMF1, KCNB2, KCNMA1, KDELR3, KHDC4, KHDRBS1, KIAA1217, KIAA1549, KIF13A, KIF17, KIF23, KIF26A, KIFC3, KLHL22, KLHL29, KLHL7, KLK1, KMT2A, KMT5B, KNDC1, KRT6B, KRTCAP3, KXD1, LAMA3, LARP1B, LARP7, LAS1L, LDB2, LDHAL6A, LDHD, LIMK2, LINS1, LLGL1, LLGL2, LMNB2, LOXL1, LPIN1, LPIN2, LRBA, LRP10, LRP11, LRRC8B, LRRC8C, LRRFIP1, LSM14B, LSP1, LTBP3, LTBP4, LYPD1, LYPD5, MADD, MAF, MAGED1, MAGED2, MAGI2, MAMLD1, MAOB, MAP3K5, MAP4K1, MAP7D1, MAPK13, MAPK1IP1L, MAPT, MARCHF7, MARK2, MASP1, MATR3, MCF2L, MCF2L2, MCPH1, MCRIP2, MCTS2, MDN1, MECOM, MED12, MED22, MED6, MED7, MET, METTL21A, MFAP3, MFF, MIA3, MICAL2, MICALL1, MID2, MIMS2, MINDY3, MINK1, MITF, MKLN1, MLC1, MLLT1, MLN, MMD2, MMP14, MOB3A, MOCS1, MOCS3, MON2, MOV10, MPDZ, MROH7, MRPL17, MRPS18A, MSH2, MSN, MSX2, MT1A, MT1B, MTA3, MTCL2, MTMR11, MTMR14, MTURN, MUC21, MVB12A, MVD, MVK, MVP, MYADM, MYL6, MYLK, MYO10, MYO7A, NAALADL1, NADSYN1, NAP1L1, NAV2, NBAS, NBPF3, NBR1, NCAN, NCCRP1, NCR1, NDFIP1, NDRG1, NDRG4, NDST2, NDUFS7, NECAP2, NECTIN1, NECTIN3, NEDD1, NEDD4, NEDD4L, NEDD9, NEK11, NEK6, NEK7, NET1, NFASC, NFATC1, NFATC2, NFATC4, NFKB1, NFX1, NHERF2, NID1, NID2, NKD1, NLGN3, NLRX1, NME6, NMNAT2, NOL4L, NOP2, NOS1, NPAS1, NPTN, NRIP2, NRK, NRXN1, NRXN3, NSD2, NTMT1, NTN3, NUCB2, NUDT5, NUMA1, NUTF2, NXF1, OAF, OBSCN, ODF2L, OGG1, ORMDL1, OS9, OSBPL1A, OSBPL6, OSMR, OSR1, OXR1, P2RX3, PACSIN1, PAF1, PALM, PALM2AKAP2, PAPLN, PAPSS2, PARM1, PASK, PATZ1, PBK, PBXIP1, PCBP4, PCDH11X, PCM1, PCNT, PCNX4, PCP4, PCSK2, PDK2, PDK4, PDLIM4, PERP, PEX13, PGAP2, PGAP6, PHF2, PHF21A, PHYHD1, PIK3CD, PITRM1, PJA1, PLCD4, PLCE1, PLD3, PLEKHA6, PLEKHG4, PLEKHG6, PLEKHO1, PLK3, PLPPR2, PLXNB3, PLXND1, PM20D1, PMEPA1, PMPCB, PNCK, PNPLA3, POLR1D, POLR2A, POLR3E, POT1, POU3F2, POU4F1, PPARGC1B, PPCDC, PPDPF, PPP1R17, PPP1R1B, PPP2R3A, PPP2R3C, PRDM12, PRDM16, PRDM2, PRKAA1, PRKACA, PRKCZ, PRMT2, PRP4K, PRR14, PRR5, PRXL2A, PSMB2, PSPC1, PTER, PTGR1, PTGS2, PTHLH, PTPA, PTPMT1, PTPRH, PTPRJ, PTPRM, PURB, PUS1, QKI, R3HDM1, RAB22A, RAB28, RAB36, RAB3C, RAB3IP, RAB40B, RAB40C, RAB43, RAB4A, RAB6A, RAD52, RALGDS, RALGPS2, RAP2A, RAPGEF5, RARA, RASAL1, RASGRP2, RASSF7, RB1, RBFOX2, RBM12B, RBM5, RECK, RECQL, RELL2, REM2, REPS1, RERE, RFTN1, RFX2, RGPD5, RGS12, RGS3, RHBDL1, RHOBTB2, RHOF, RIBC1, RIF1, RILP, RIMS1, RIN3, RIPOR2, RNASEH2C, RNF114, RNF144A, RNF152, RNF217, RNF220, ROBO3, RP2, RPA3, RPL10A, RPL13A, RPL14, RPL37, RPL6, RPL9, RPS14, RPS15A, RPS23, RPS24, RPS27L, RPS6KA3, RPS7, RRAGC, RRAS, RREB1, RRP9, RSL1D1, RSPH3, RSRP1, RTL8C, RUFY2, RUFY3, RUNX1, RUSC2, RYR1, RYR2, S100A11, SAAL1, SAP18, SARDH, SARM1, SATB2, SAV1, SCAF11, SCLT1, SCN2B, SCN4A, SCRN3, SCUBE3, SCYL2, SDCBP, SDK1, SDK2, SEC14L4, SEC31A, SEC62, SELENON, SEMA3D, SEMA6B, SEMA6C, SENP2, SEPTIN10, SERF1B, SERTAD2, SET, SETD3, SETD6, SETD7, SF3B2, SFSWAP, SFXN1, SFXN3, SGIP1, SH2D3A, SH2D3C, SH2D4A, SH3BGRL2, SH3BGRL3, SH3GL2, SH3GLB1, SH3YL1, SHANK2, SHF, SIMC1, SIRT1, SIRT2, SIX5, SKAP2, SKIDA1, SLAIN2, SLC12A6, SLC15A1, SLC17A9, SLC18A2, SLC22A17, SLC23A2, SLC25A17, SLC25A3, SLC29A4, SLC2A12, SLC35F2, SLC35H1, SLC39A1, SLC44A1, SLC44A2, SLC44A4, SLC4A11, SLC4A8, SLC6A15, SLC75A1, SLCO4A1, SLFN5, SLK, SMAD6, SMARCC2, SMIM10L2A, SMIM11, SMPD1, SMTN, SNAP91, SNCB, SNTA1, SNTB2, SNX1, SNX16, SNX18, SNX33, SOCS3, SORBS1, SORBS2, SOX11, SOX13, SOX3, SOX8, SOX9, SP110, SPATA20, SPCS2, SPEF1, SPEF2, SPG11, SPSB2, SPTAN1, SPTBN1, SPTBN4, SQLE, SQSTM1, SRSF6, SSBP2, SSBP3, SSPN, SSU72, ST3GAL5, ST3GAL6, ST6GAL2, ST6GALNAC5, STAB2, STIM1, STING1, STK3, STK32B, STKLD1, STOM, SUCO, SUN2, SVIL, SYDE1, SYNE1, SYT14, TACC2, TAF5L, TANGO2, TANGO6, TAP2, TARDBP, TCEAL2, TCEAL7, TCF15, TCF3, TCF7L2, TCHP, TCIRG1, TCN2, TCP11L2, TCTN1, TDRD3, TDRP, TECPR2, TEDC2, TEKT2, TENT5A, TEP1, TERF2, TERF2IP, TERT, TESK1, TFAP4, TGFB1I1, TGFBR3, TGM2, TGOLN2, THBS2, THOC6, THSD4, THUMPD2, TIMM17B, TIMP3, TMEM130, TMEM175, TMEM177, TMEM178A, TMEM184B, TMEM201, TMEM204, TMEM37, TMEM50B, TMEM62, TMEM8B, TMLHE, TMPRSS13, TMPRSS2, TMSB15B, TMX4, TNFAIP2, TNFRSF10A, TNFRSF10C, TNFRSF19, TNFSF13, TNRC6A, TNS4, TNXB, TOM1L2, TOX4, TP53, TP53I11, TP53I13, TP53RK, TPCN1, TRA2B, TRAPPC9, TRIO, TRIOBP, TRMT5, TRNAU1AP, TSC2, TSPOAP1, TTBK2, TTC12, TTC21A, TTC33, TTLL1, TTLL11, TTLL7, TTYH3, TUBA1C, TUBB6, TULP3, TWF1, TXNDC15, TXNDC17, TXNRD2, TYW5, UACA, UBA6, UBE2J1, UBE2L3, UCHL1, UFM1, UNC5B, UNC80, USP45, USP5, USP54, USP9Y, VEGFA, VEGFC, VPS13B, VRK2, VSTM4, VXN, WASF1, WDR33, WDR55, WDR62, WDR74, WDR75, WFDC2, WFIKKN1, WIPF1, WNK2, WNT11, WNT3, WSCD2, WWC1, XDH, YAF2, YIPF5, YTHDF1, ZAN, ZBTB20, ZCCHC24, ZFAND1, ZKSCAN3, ZMAT3, ZMAT4, ZMYM5, ZMYND11, ZMYND8, ZNF106, ZNF124, ZNF148, ZNF160, ZNF197, ZNF257, ZNF274, ZNF280D, ZNF281, ZNF331, ZNF333, ZNF335, ZNF33A, ZNF354C, ZNF397, ZNF398, ZNF410, ZNF467, ZNF473, ZNF510, ZNF519, ZNF544, ZNF555, ZNF568, ZNF571, ZNF584, ZNF606, ZNF703, ZNF721, ZNF785, ZNF790, ZNF816, ZNF821, ZNF83, ZNRF2, ZRSR2, ZSCAN2, ZSCAN9, ZXDC
Column: pcbi.1000553.s008.xls-probeset-level_data-Ensembl; pcbi.1000553.s008.xls-gene-level-data-AffyGene; pcbi.1000553.s008.xls-gene-level-data-external_gene_ID
Caption: CUB, FERM, IQ, SH3, and the laminin globular and actin-binding domains (Datasets S2 and **S3**)  Alternative exon results for NP differentiation. Multiple spreadsheets are included. Complete probeset- and gene-level results along with microRNA binding site and protein domain/motif over-representation analysis results from AltAnalyze are provided.(5.18 MB XLS)  Click here for additional data file

Genes (1152): ABCA2, ABCA5, ABCA9, ABCC10, ABCF1, ABLIM1, ACACA, ACAD8, ACADS, ACAP1, ACAP3, ACOT11, ACSL6, ADAMTS20, ADAMTS8, ADARB1, ADCY5, ADCY9, ADGRA2, ADGRB2, ADGRG5, ADGRV1, ADH5, ADM2, ADORA2A, AFDN, AFF1, AGAP3, AGBL1, AGMAT, AGO3, AGTRAP, AHCYL1, AHDC1, AHI1, AHNAK, AIMP1, AK2, AKR1D1, AKT1, ALDH1A1, ALDH1A2, ALG14, ALK, ALS2CL, AMFR, AMOTL1, ANK3, ANKDD1A, ANKHD1-EIF4EBP3, ANKRD10, ANKRD13B, ANKRD24, ANKRD26, ANKRD42, ANTXR1, ANXA1, ANXA9, AOPEP, AP1S2, AP2B1, AP3M1, AP5M1, APBA1, APBB1, APC2, APH1A, APOBEC3D, AR, ARFGEF3, ARHGAP4, ARHGEF11, ARHGEF16, ARHGEF19, ARHGEF4, ARHGEF5, ARHGEF7, ARL1, ARL3, ARL5A, ARL8B, ARMC2, ARMCX5, ASAP2, ASAP3, ASH2L, ASPH, ASPM, ASTN1, ATF7IP, ATG12, ATN1, ATOSB, ATP11C, ATP1B3, ATP5IF1, ATP5MC2, ATP5PF, ATP6AP1, ATP6V0A1, ATP6V0A4, ATP7B, ATP8A2, ATP8B3, ATXN1, ATXN10, AURKC, AUTS2, AXL, B3GAT2, B4GALNT4, B9D1, BACE1, BACH2, BAIAP2L2, BAMBI, BARHL1, BBS9, BCAM, BCCIP, BCL11A, BCL2, BCL2L13, BCL6B, BCL7C, BDH2, BET1, BICD1, BID, BLOC1S2, BMP1, BMP2K, BNIP3, BNIP3L, BRD1, BRI3BP, BRSK2, BSG, BTBD10, BTBD9, BTF3L4, BUB1, C14orf119, C1QTNF5, C1QTNF6, C1orf115, C21orf58, C5orf24, C6orf136, CA10, CABP7, CACNA1A, CACNA1B, CACNA1H, CACNA2D3, CADPS, CAMTA1, CAPN1, CAPN12, CAPN13, CAPZB, CARD8, CARS2, CAST, CBFA2T2, CBFB, CBLB, CBLC, CCDC191, CCDC88A, CCM2L, CCNI, CCSAP, CCSER2, CD44, CD74, CD83, CD99L2, CDC14C, CDC25B, CDH4, CDH6, CDK5, CDYL, CELF1, CELF3, CENPN, CENPP, CEP41, CEP83, CGGBP1, CGN, CHCHD1, CHIC2, CHRNB1, CHST11, CHST8, CHTOP, CHURC1, CIAO1, CIRBP, CLASP2, CLCC1, CLDN5, CLDND2, CLEC4G, CLIP3, CLSPN, CNGA1, CNIH4, CNKSR1, CNN1, COA1, COCH, COL11A2, COL16A1, COL17A1, COL18A1, COL24A1, COL2A1, COL4A2, COL5A1, COL6A2, COL9A2, COPS5, COQ8A, CORO7, COX6C, CPNE2, CPNE8, CPNE9, CPXM1, CPZ, CRABP1, CREBBP, CREM, CRIM1, CRYM, CSAD, CSDE1, CSF1, CSF1R, CSMD1, CSMD2, CSNK1G1, CST3, CSTF3, CTNNB1, CTPS2, CTSA, CTSC, CTSL, CTSZ, CTTN, CUBN, CUEDC1, CYCS, CYFIP2, CYP26C1, CYP7B1, CYTH3, DAB1, DACT3, DAP, DAPK2, DBNDD1, DCAF1, DCLK1, DCLRE1C, DDAH2, DDHD1, DENND1C, DENND2D, DHCR7, DIAPH2, DIDO1, DIP2C, DIXDC1, DKK3, DLG3, DLL1, DLX4, DMD, DNAAF4, DNAJC1, DNASE1, DNMBP, DNMT3A, DOCK3, DPEP3, DPP6, DPT, DQX1, DRC7, DRP2, DSCAM, DSG1, DST, DTNA, DUSP23, DYNLT1, EBAG9, ECEL1, ECM2, EDN3, EDNRB, EEF1A1, EFEMP2, EFR3B, EFS, EGLN2, EHD4, EHMT1, EIF2S1, EIF5AL1, ELAVL1, ELOVL6, ELP5, EMILIN2, ENAH, ENOX2, ENTPD5, EPB41L1, EPB41L2, EPB41L5, EPC1, EPN3, ERBB2, ERCC1, ERO1B, ESD, ESYT3, ETS1, EVC, EVI5L, EVL, EWSR1, EXOC3L1, EXOC6B, EXOSC3, EXT1, FAAP100, FAAP20, FADS3, FAF1, FAHD1, FAM124A, FAM161B, FAM89B, FARP1, FASTKD1, FASTKD2, FAXC, FBLN1, FBXL17, FBXL2, FBXL5, FBXL7, FBXW7, FCGR3A, FCHO1, FDFT1, FGD6, FGF18, FGF8, FLAD1, FLNB, FMNL1, FMNL2, FNBP1L, FNDC3B, FNDC5, FNTA, FOSL2, FOXJ3, FOXK1, FOXM1, FOXP4, FRA10AC1, FXYD3, FXYD7, FYN, FZD1, FZD2, GABRB2, GAD1, GALNT17, GALNT2, GAP43, GARNL3, GART, GAS1, GATA2, GBX2, GCC2, GFRA1, GGT1, GHDC, GIGYF2, GIT1, GLI3, GM2A, GNAO1, GNAS, GNB4, GOLIM4, GOSR1, GPI, GPM6B, GPR107, GPR135, GPR161, GREM2, GRHL3, GRIN2B, GRINA, GRK3, GRM1, GSN, GSTCD, GSTZ1, GTPBP3, GULP1, HDAC2, HDGF, HDLBP, HDX, HECA, HERC3, HERPUD2, HHIP, HIPK2, HIPK3, HK1, HLA-F, HNRNPA3, HOXB9, HOXD3, HP1BP3, HS1BP3, HS3ST3A1, HSBP1, HSD17B7, HSPA5, HSPA6, HTATSF1, HTR1B, HTRA1, ICOSLG, IER5L, IGF2, IKBKG, IL17RE, INHBA, INO80B, INPP1, INPP5J, INSM1, INTS6L, INVS, IP6K2, IPO4, IQCK, IQSEC1, IRF9, IRX1, ISCA2, ISG20, ISY1, ITGA7, ITGB3, ITSN1, JAK2, KANK1, KANK2, KANK4, KAT2B, KAT7, KATNAL2, KAZALD1, KBTBD6, KCMF1, KCNB2, KCNMA1, KDELR3, KHDC4, KHDRBS1, KIAA1217, KIF13A, KIF17, KIF23, KIF26A, KIFC3, KLHL29, KLHL7, KLK1, KMT2A, KMT5B, KNDC1, KRT6B, KRTCAP3, KXD1, LAMA3, LARP1B, LARP7, LAS1L, LDB2, LDHAL6A, LDHD, LIMK2, LIMS3, LINS1, LLGL1, LLGL2, LMNB2, LOXL1, LPIN1, LPIN2, LRBA, LRP10, LRP11, LRRC8B, LRRC8C, LRRFIP1, LSM14B, LSP1, LTBP3, LTBP4, LYPD1, LYPD5, MADD, MAF, MAGED1, MAGED2, MAGI2, MAMLD1, MAOB, MAP3K5, MAP4K1, MAP7D1, MAPK13, MAPK1IP1L, MAPT, MARK2, MASP1, MATR3, MCF2L, MCF2L2, MCPH1, MCRIP2, MCTS1, MDN1, MECOM, MED12, MED22, MED6, MED7, MET, METTL21A, MFAP3, MFF, MIA3, MICAL2, MICALL1, MID2, MIMS2, MINDY3, MINK1, MITF, MKLN1, MLC1, MLLT1, MLLT6, MLN, MMD2, MMP14, MOB3A, MOCS1, MOCS3, MON2, MOV10, MPDZ, MRM1, MROH7, MRPL17, MRPS18A, MSH2, MSN, MSX2, MT1A, MT1B, MTA3, MTCL2, MTMR11, MTMR14, MTURN, MVB12A, MVD, MVK, MVP, MYADM, MYL6, MYLK, MYO10, MYO19, MYO7A, NAALADL1, NADSYN1, NAIP, NAP1L1, NAV2, NBL1, NBPF10, NBPF3, NCAN, NCOA4, NCR1, NDFIP1, NDRG1, NDRG4, NDST2, NDUFS7, NECAP2, NECTIN1, NECTIN3, NEDD1, NEDD4, NEDD4L, NEDD9, NEK11, NEK6, NEK7, NET1, NFASC, NFATC1, NFATC2, NFATC4, NFKB1, NFX1, NHERF2, NID1, NID2, NKD1, NLGN3, NLRX1, NME6, NMNAT2, NOL4L, NOS1, NPAS1, NPTN, NPTXR, NRIP2, NRK, NRXN1, NRXN3, NSD2, NTMT1, NTN3, NUCB2, NUDT5, NUMA1, NUTF2, NXF1, NXF2B, OAF, OBSCN, ODF2L, OGG1, ORMDL1, OSBPL1A, OSBPL6, OSMR, OSR1, OXR1, P2RX3, PACSIN1, PAF1, PALM, PALM2AKAP2, PAPLN, PAPSS2, PASK, PATZ1, PBK, PBXIP1, PCBP4, PCDH11X, PCM1, PCNT, PCNX4, PCP4, PCSK2, PDCD6, PDK2, PDK4, PDLIM4, PERP, PEX13, PGAP6, PHF2, PHF21A, PHYHD1, PIK3CD, PISD, PITRM1, PJA1, PLCD4, PLCE1, PLD3, PLEKHA6, PLEKHG4, PLEKHG6, PLEKHO1, PLK3, PLXNB3, PLXND1, PMEPA1, PMPCB, PNCK, PNPLA3, POLR1D, POLR2A, POLR3E, POT1, POU3F2, POU4F1, PPARGC1B, PPCDC, PPDPF, PPP1R17, PPP1R1B, PPP2R3A, PPP2R3C, PRDM12, PRDM16, PRDM2, PRKAA1, PRKACA, PRKCZ, PRMT2, PRP4K, PRR14, PRR5, PRXL2A, PSMB2, PSPC1, PTER, PTGR1, PTGS2, PTHLH, PTPA, PTPMT1, PTPRH, PTPRJ, PTPRM, PURB, PUS1, QKI, R3HDM1, RAB22A, RAB28, RAB36, RAB3C, RAB3IP, RAB40B, RAB40C, RAB4A, RAB6C, RAD52, RALGDS, RALGPS2, RAP2A, RAPGEF5, RARA, RASAL1, RASGRP2, RASSF7, RB1, RBFOX2, RBM12B, RBM15B, RBM5, RBM8A, RECK, RECQL, RELL2, REM2, REPS1, RERE, RFTN1, RFX2, RGL2, RGPD6, RGS12, RGS3, RHBDL1, RHOBTB2, RHOF, RIBC1, RIF1, RILP, RIMS1, RIN3, RIPOR2, RNASEH2C, RNF114, RNF144A, RNF152, RNF217, RNF220, ROBO3, RP2, RPA3, RPL10A, RPL13A, RPL14, RPL37, RPL6, RPL9, RPS14, RPS15A, RPS23, RPS24, RPS27L, RPS6KA3, RPS7, RRAGC, RRAS, RREB1, RRP9, RSL1D1, RSPH3, RSRP1, RTL8C, RUFY2, RUFY3, RUNX1, RUSC2, RYR1, RYR2, S100A11, SAAL1, SAP18, SARDH, SARM1, SATB2, SAV1, SCAF11, SCARF2, SCLT1, SCN2B, SCN4A, SCRN3, SCUBE3, SCYL2, SDCBP, SDK1, SDK2, SEC14L4, SEC31A, SEC62, SELENON, SEMA3D, SEMA6B, SEMA6C, SENP2, SERF1B, SERTAD2, SET, SETD3, SETD6, SETD7, SF3B2, SFSWAP, SFXN1, SFXN3, SGIP1, SH2D3A, SH2D3C, SH2D4A, SH3BGRL2, SH3BGRL3, SH3GL2, SH3GLB1, SH3YL1, SHANK2, SHF, SIMC1, SIRT1, SIRT2, SIX5, SKAP2, SLAIN2, SLC12A6, SLC12A8, SLC15A1, SLC17A9, SLC18A2, SLC22A17, SLC23A2, SLC25A17, SLC25A3, SLC26A6, SLC29A4, SLC2A12, SLC35F2, SLC35H1, SLC39A1, SLC44A1, SLC44A2, SLC44A4, SLC4A11, SLC4A8, SLC6A15, SLCO4A1, SLFN5, SLK, SMAD6, SMARCC2, SMIM11, SMPD1, SMTN, SNAP91, SNCB, SNTA1, SNTB2, SNX1, SNX16, SNX18, SNX33, SOCS3, SORBS1, SORBS2, SOX11, SOX13, SOX3, SOX8, SOX9, SP110, SPATA20, SPCS2, SPEF1, SPEF2, SPG11, SPSB2, SPTAN1, SPTBN1, SPTBN4, SQLE, SQSTM1, SRSF6, SRXN1, SSBP2, SSBP3, SSPN, SSU72, ST3GAL5, ST3GAL6, ST6GAL2, ST6GALNAC5, STAB2, STIM1, STING1, STK3, STK32B, STKLD1, STOM, SUCO, SUN2, SVIL, SYDE1, SYNE1, SYT14, TACC2, TAF5L, TANGO2, TANGO6, TAP2, TAPBP, TARDBP, TCEAL2, TCEAL7, TCF15, TCF3, TCF7L2, TCHP, TCIRG1, TCN2, TCP11L2, TCTN1, TDRD3, TDRP, TECPR2, TEDC2, TEKT2, TENT5A, TEP1, TERF2, TERF2IP, TERT, TESK1, TFAP4, TGFB1I1, TGFBR3, TGM2, TGOLN2, THBS2, THOC6, THSD4, THUMPD2, TIMM17B, TIMP3, TMEM130, TMEM175, TMEM177, TMEM178A, TMEM184B, TMEM204, TMEM37, TMEM50B, TMEM62, TMEM8B, TMLHE, TMPRSS13, TMPRSS2, TMX4, TNFAIP2, TNFRSF10A, TNFRSF10C, TNFRSF19, TNFSF13, TNRC6A, TNS4, TNXB, TOM1L2, TOX4, TP53, TP53I11, TP53I13, TP53RK, TPCN1, TRA2B, TRIO, TRIOBP, TRMT5, TRNAU1AP, TSC2, TSPOAP1, TTBK2, TTC12, TTC21A, TTC33, TTLL1, TTLL11, TTLL7, TTYH3, TUBA1C, TUBB3, TUBB6, TULP3, TWF1, TXNDC15, TXNDC17, TXNDC5, TXNRD2, TYW5, UACA, UBA6, UBE2J1, UBE2L3, UCHL1, UFM1, UNC5B, USP45, USP5, USP54, USP9Y, VEGFA, VEGFC, VPS13B, VRK2, VSTM4, VXN, WASF1, WDR33, WDR55, WDR62, WDR74, WDR75, WFDC2, WFIKKN1, WIPF1, WNK2, WNT11, WNT3, WSCD2, WWC1, XDH, YAF2, YIPF5, YTHDF1, ZAN, ZBTB20, ZCCHC24, ZFAND1, ZKSCAN3, ZMAT3, ZMAT4, ZMYM5, ZMYND11, ZMYND8, ZNF106, ZNF124, ZNF160, ZNF197, ZNF2, ZNF257, ZNF274, ZNF280D, ZNF281, ZNF324B, ZNF331, ZNF333, ZNF335, ZNF33A, ZNF354C, ZNF397, ZNF398, ZNF410, ZNF467, ZNF473, ZNF510, ZNF519, ZNF544, ZNF555, ZNF568, ZNF571, ZNF606, ZNF688, ZNF703, ZNF721, ZNF790, ZNF808, ZNF816, ZNF83, ZNHIT3, ZNRF2, ZRSR2, ZSCAN2, ZSCAN9, ZXDC
Column: pcbi.1000553.s008.xls-probeset-level_data-symbol; pcbi.1000553.s008.xls-gene-level-data-symbol

Paper: PMC2764345
